Paper: PMC9878565
Gene lists read by software from the paper's tables and supplementary files (Rummagene). Names were converted to human gene symbols, whatever the organism studied; row order is not kept.

Column: DataSheet_3.csv--gene
Caption: Click here for additional data file
Genes (1665): RPL30, HEBP1, CD22, DZIP3, RPA3, CYP2A13, ITGB3BP, FLRT1, GALNT7, PCDHGA1, SERPING1, GCK, PCDH9, UXS1, KCNC4, CRYBA1, CXCL1, SPP1, DUSP7, ZWILCH, DPY19L4, WIPF2, MYLK, PLXNA3, SSPN, NPY5R, KLK15, BRD4, CAVIN3, PTMS, KLHL27, ABCB4, SMC5, MBNL3, MAP3K7CL, CCR7, ZCCHC2, MAMLD1, IFIT5, PDLIM2, DNALI1, UBA2, IFNA7, KATNBL1, HHLA2, CLCF1, ZKSCAN7, GFUS, ZSCAN18, SLC6A11, AKR1C3, SLC1A5, TKFC, GRM4, TSPAN5, DNTTIP2, GPN3, RNASE1, PIK3CB, PPDPF, SPATA20, WLS, E2F2, HSF4, KLRD1, RGS10, PIK3R4, RAB3A, HMMR, CLCN1, NTN3, LGALS2, ME1, KRT16, CD79B, CLN6, PGRMC1, BDH1, KCTD12, DPF1, TJP3, TM7SF2, CCR6, IFI6, PLPPR4, ITGA2B, EPS8, C6orf15, KCNH4, PF4V1, CLC, PSG4, TRIM62, FMOD, SEC14L3, CDKL1, ANPEP, DEFA4, SPARC, GPR171, GAA, CAMP, PLEC, PCDH11Y, BLK, PARP12, RIOK2, H3C4, APOC1, FGF17, TRAK2, CSHL1, C1orf56, ZNF219, CEBPE, ALOX15B, FFAR2, RPS23, CEACAM21, ITGA3, TOX, ZNF8, ABCC9, GABBR1, F13A1, C11orf58, SLC17A9, HAND2, PAQR6, BIRC2, MRPL3, ARSA, TMEM123, H2BC8, AKAP10, CKS2, OXT, PELI1, ME3, HDAC9, PCBP3, CREB3L1, TAGLN, RPL3L, FOXM1, NEU2, FOLR3, LEPROT, PCTP, GSTM4, AOC3, PAQR3, MAT2B, NMUR1, KANK2, GYPC, RMND5A, PTPRN2, TNFAIP6, SIRT6, AQP8, EHD3, SIX6, COPS2, SELP, GOLGA4, CTSE, CDC50A, USP16, IDH1, LAIR1, AIM2, ICAM5, BRSK2, EMC2, CREG1, BPGM, ZC3H13, GUCA2A, NPTXR, MX1, CD55, HIPK1, SCP2, NAA15, TRMU, USP12, SNRPD2, OSBPL3, ARHGAP35, F8, SIRPB1, PPP5C, TMPRSS3, RNF111, OAS3, SLC2A9, PSMD14, DOK3, CLDN5, CLEC5A, ZNF512B, ABTB2, TRPV1, GCH1, FGF21, LPL, FCER1A, MPP1, APOM, ANXA10, ACKR3, ABCA1, TRMT5, TMEM135, DCUN1D2, TNFRSF4, CFD, MEPE, NDUFA1, TGFBR3, C8G, PDZD7, PRDX2, S100A12, PON3, SASH1, HES1, CNTFR, ATP5MF, FAHD2A, COL5A3, NEFH, ALPG, FUBP1, AQP1, HOXA5, IL11, PAOX, CD3G, CTSG, BBS10, ALDH1A1, PTGES, KCNN4, SPON2, NT5M, SLC5A2, LBR, TENT5C, PTGER2, STEAP4, IGFBP2, CRHBP, EIF1B, GDPD5, BPIFA1, POLR3K, CSNK1G3, GNG11, RAB20, KCNA3, GPR39, CD8A, UBE2O, TGFB1I1, UEVLD, TFCP2L1, LAMP5, DDB2, CSTA, TRIM37, CLDN11, GSTZ1, VCPKMT, TONSL, WNT7A, AKAP12, RAP1A, ACSL6, PLIN1, CSTF1, CCR3, NETO2, WDR45, GATA1, TRPM4, POU5F1B, RCAN2, CAMTA1, CRY1, DDX3Y, ABCC1, CUX2, LRRC40, NUDT13, CDKN2C, KCNJ15, LARGE1, LCN2, NSUN3, TCN2, UNC93B1, ITGB3, TAF11, ZNF267, NLRP2, ATP5F1C, CLMN, CPT1B, GCA, CASP3, DAPK3, ID3, EEIG1, BCL2L1, DDIT3, CAPZA2, POLR3G, ASGR2, DENND1A, DNM3, IFT88, GIMAP6, ADAM9, HTR1E, MPI, ZC2HC1A, EZH2, NID1, SSBP3, ICOS, KCNMB4, SYNM, TMSB4Y, KRT1, BCL10, UBE2H, FGF6, SLC6A9, PTMA, NSG1, GADD45G, SLC6A5, RAB11B, BACE2, HLA-DQB1, PDGFA, NOD2, FRMD4B, MED18, SACS, ZNF665, LPO, APOBEC3A, BIK, PPP2R2B, MYOD1, SAMSN1, C14orf132, PIP5K1B, FECH, ANK1, SOS1, CLIP2, ZNF226, UGT8, FLT4, GADD45GIP1, ANXA3, ERAP2, ITIH4, CBR3, KRT19, CAT, F5, MLXIPL, KLK14, MGAM, LY75, MAPK10, NAT1, GAGE1, MAPK14, ST6GALNAC2, PDE6G, DPP3, ASCL3, S100P, TAS2R14, MT2A, BCL2A1, DDN, POLI, VRK2, OXR1, MED21, BTNL8, BET1, RETN, SLC6A6, RPS24, PSRC1, PSORS1C2, GGT1, AVL9, ABCG1, NUAK1, TEX11, LTF, MCTS1, ASNS, FOSB, APLNR, PINK1, CDA, HPSE, ZBTB11, SMPD3, VPS13D, ZDHHC13, ATP2B1, DCLRE1B, NRAS, ERC1, RIN2, ERO1B, ACKR1, KRT24, RBM38, POLA1, SPTBN4, ZNF286A, HOMER2, ANXA4, PALLD, DDIT4, HMBOX1, AK1, BRAF, CDH9, RSRC1, TCEAL2, LGALS9, GPR68, H1-0, DMWD, APBB1IP, MDM4, CLCN2, PRSS21, TNFSF10, DRICH1, PTGS1, PTPRB, CEP170, OAS1, PRKCE, FPR2, KRT23, H4C8, MNX1, CYCS, KCNA2, APOL6, PAPSS1, AQP3, C9orf78, ETNK1, NPPA, DENND5B, TMEM168, G6PC2, TIGAR, CPED1, DPP6, TUBB1, KANK1, SLC7A5, CCR5, PUDP, ASPHD1, GABRA3, ABCD1, OTUD3, RPL37, FBXO9, TPX2, ODF1, PIK3IP1, ITGAX, CASP7, THOP1, STK16, TOGARAM1, YBX1, RAPGEF2, SLC5A1, TECPR2, PCDHGA10, CTRB2, GUCA2B, COL9A2, ARAP2, ASCC2, PILRB, H2AZ2, CCNA2, PPFIA4, CLEC1B, ZNF646, DOCK5, KRT9, ADGRB1, ADGRF1, CHORDC1, CDC42EP3, AIDA, GP9, PASK, PPT2, CCNC, KLRF1, ANK3, MYL9, PIGK, MYO15A, ATP6V1G2, MAPK4, KRT14, AGPAT3, SYMPK, NMT2, CD8B, UQCRH, ZNF304, PLAAT3, MICALL2, ASAP2, DCPH1, MYL3, CD19, ADCY9, MMP9, UTY, CRABP1, ADM, HSD17B3, BICD2, CCK, NRGN, LAP3, ZWINT, BST1, EPHB6, DSCAM, ERAP1, KLF10, TSPO2, GPR31, TMEM14A, PCDHB6, MRPL48, ABHD3, MARK2, PRKACB, LILRB2, RARG, SLC16A2, TKTL1, GTF2B, ZZZ3, TPGS2, LILRA4, LIMA1, AP3B2, FADS1, RNF14, INKA2, PRKAR2B, NKG7, YOD1, LYPLA1, PPBP, SELENBP1, LRP4, COLQ, KLK11, POLR1D, ZNF592, NOS1, SPATS2L, ZC3H15, SLC22A14, UNC13B, DDX6, DNAAF1, LAMC3, SLC28A1, VWF, HIP1, TGS1, RNF187, GNAQ, GOLM1, HSP90B1, IL12RB2, COX7C, CRAT, TESC, SPAG1, SEC14L5, PDK4, ARHGAP6, LRRN3, GNAZ, VWA7, TSNAX, CXCL5, CD36, IL36A, INHBB, THBD, BEND5, CD160, IFIT3, SMC4, CHST7, OLFML3, SLC29A1, FBN2, RIGI, IFI44L, TJP2, RP2, THBS1, PDCD10, ESPL1, COPZ2, NAP1L2, ATP7B, SLC25A40, RNF10, NES, SHARPIN, SLC1A7, RPL10L, CST7, PNRC2, BPI, FGL1, RAB3D, APBA2, ANKS1B, PPWD1, MS4A3, HDC, BNIP3L, SLC12A3, IFRD1, RPS20, GZMH, STK17B, GALNT14, GBA3, TLX2, GRINA, KLHL2, SLC25A32, PKP3, ADAMTS1, NCAM1, WNT7B, SYNC, SOD2, CLK4, RIMS2, AOC1, RBMS3, WNK1, RRP7A, STOM, ATAD3A, EPS8L2, CACNG4, PMS1, TRIM22, PGGHG, DHCR24, HMBS, JMJD1C, DDX60, CCR1, DCAF16, FCGR2B, NT5E, SART1, CTNNAL1, EDEM3, CPPED1, ALOX15, ISCA1, HK1, OTC, PTER, GSTT1, B3GNT3, HPX, TRAF2, CFH, MPDZ, WARS1, TBX21, PRC1, PKIG, PPP1R3C, CYP1B1, PLEKHB2, FAR2, NEDD4, GZMA, INVS, CYP2A7, LILRA1, MUC13, UNC13A, NDFIP1, PNMA3, VDR, PDZK1IP1, RSF1, CABP2, NMRK2, GSTM3, DHRS9, CA2, TP53I11, CRIP2, UPB1, CNTN2, ARMCX2, BSG, ALS2CL, NQO2, JUP, TMEM176A, MEOX1, CD151, KCNG1, SULT1A2, HLA-DRB1, ICE2, DGKA, ARID4B, ABI1, MSH2, MAP3K10, TFDP1, ABCA5, ADORA3, SLC48A1, CRTAM, CIDEC, DMXL1, ALAS2, RAP1GAP2, TOLLIP, ENC1, PFN2, FBP2, GP6, PPP1R14D, PTGDR, B3GNT4, MADCAM1, TOP1, FKBP8, CCNB1, SLC25A24, CORO2A, MXI1, TBC1D4, IL7, SNAPC1, STXBP3, TCN1, KIF16B, PFDN5, PLXNB3, TPPP, RPL24, GNLY, FOXP3, IL32, PER3, UBXN6, GPR27, CD5L, BEGAIN, DBF4, SRP9, NAP1L3, KRR1, PPP3R1, CREB5, SLC66A2, PLCB3, TPM1, RBM3, KIF11, EFNA2, ACAP2, GYPB, AMFR, DNAAF11, PKMYT1, WDFY3, AGAP1, TOMM7, ADORA2B, ATOSB, SSTR3, TCF7L2, PPA2, CTTN, SMPDL3A, NEK4, SNAPC5, CCDC7, ODR4, ZNF135, G6PC1, MYL4, CCT8L2, CCL4, IRF5, RPL23, IQGAP2, CEP15, FCRL2, CRMP1, MAZ, KCNMB2, C2CD2L, H2AC8, CHRNE, LRP1, CD101, DHODH, GFI1B, CASP8, SP3, HSP90AA1, MAGT1, FJX1, SYNJ2BP, COA7, KIR2DL3, CAAP1, ENDOG, ELL2, ZNF747, VNN2, APOL1, CAPZA1, VSIG10, CHST5, CDC14B, PGLYRP4, GSK3A, ABAT, VPREB3, CORO2B, BATF3, ORM1, FHL2, CERS4, MICAL2, CRYBA2, RPH3AL, PMAIP1, GZMK, RUBCNL, PXDC1, UGT2B17, PJA2, CHST11, TM6SF1, SLC25A46, AHDC1, ATP12A, MYBL2, CD226, SAMD4B, MID1, LETM1, GZMM, TBC1D19, CASQ2, MMP8, SCML1, KIFC3, GPATCH1, MTUS1, H2BC5, NACAD, ADIPOR1, HROB, MME, LRIF1, CA4, KAZN, LIMK1, VASH1, PPM1A, DPM2, OSBPL9, SERPINE2, CEACAM6, BTBD1, SIK1, TSPOAP1, RAP1GAP, CYP27A1, ENO2, LIPT1, KLHDC10, MUC5B, RAB6B, ADAM28, TNFRSF17, TTN, PSMA6, AVEN, STK26, RNF123, SEMA7A, MORC3, CALD1, ABCA6, ETV4, KIR2DL1, FOLR2, PLA2G7, DSC1, IFIT2, RASSF8, HMGB2, TFF2, KLHDC8A, NME4, GDPD2, TSGA10, DONSON, DCAF6, NR4A1, NINJ2, IL22, BUB1B, DMTN, BAMBI, SPTB, LGALSL, PANX1, CD7, HBQ1, ODC1, CTSW, HYAL3, POU2F2, DOK1, TMPO, TNFAIP8, HOXB5, PYCR1, NINL, TMCC2, GRIN1, MATK, MAP2K3, ARID5A, HEY1, F11, MPO, RFX2, KCNF1, FCER2, RNF138, ITGB5, KIF1C, TLR4, EIF2AK2, TNKS2, H2BC3, SNCA, RASGRP3, ATP6V1D, MISP, DNAI1, TMOD3, RRAS2, S100A7, MREG, CAVIN2, TREX1, MAK, ADARB2, AP1S2, TSPAN1, ELF3, FAM13A, ST6GALNAC4, GADD45A, HDGF, ZFAND6, CD9, MARCO, MYBPH, TIMM10, RALGAPA1, SLC38A6, MAD1L1, RECK, MPZL1, THBS4, NR1D2, TMEM184C, IFITM3, SIAH2, METTL4, VTI1B, SYNE1, CDC20, LAD1, IKZF1, USP27X, STAG3, TCF7, SYNE2, FBLN1, CTSZ, VBP1, DLG5, ITGA2, C3orf18, UBE2D1, METRN, MRTFB, AGPAT5, TAL1, METTL16, LIMK2, ICAM4, HBZ, OR1F1, ZNF35, KEL, YIPF2, RFX7, GDAP1, SULT1A1, FBXW10B, TNFRSF13B, FANCL, F2R, TNNT2, KIR3DL1, ENPP4, DNAJB14, CCL25, SOAT1, ACTA2, HACD1, UQCRQ, BDNF, CD79A, TIMM13, SH3YL1, PAPPA2, CARM1, AACS, SMOX, ZNF91, THOC6, CD68, FANCI, PSCA, PGM5, FAH, MLN, ATP5PO, SORBS2, SLC17A1, FBLN5, KCNK7, PRX, OXSM, CLEC1A, ITGA4, HPF1, ANKRD55, METTL8, BLVRB, IL1B, TNFSF4, RMND1, DAGLA, MAN1C1, SLC24A3, TET3, CMPK1, ANGPTL8, CADPS2, OSBP2, MIIP, ABCC6, DAB2, IRF2BP1, EIF1AY, GNA11, ZBTB16, PCSK1N, BANK1, HERC2, TMEM259, ALDH1L1, CACNA2D2, C1QB, FHIT, TUFT1, FXYD1, HAMP, ATF2, FNDC4, IFIH1, FXYD6, TMOD1, GCAT, MAFF, MPL, C3AR1, IGHMBP2, F2RL1, POLE2, MAP3K2, H4C4, GTF3C4, CENPM, TPPP3, SSX3, SLC4A8, LDOC1, ANAPC2, HMOX1, TBC1D31, GSPT1, ANKRD2, KRT75, ZNF264, TFG, SLC25A37, KPNA2, RBM47, GPR65, SULT2B1, LHX3, CCNB2, HSPA1B, QPCT, FAXDC2, PNOC, DSE, SLN, XRCC2, CASP5, HERC6, SMC1A, AOC2, DUSP6, MAFB, ACKR5, CCL8, FIS1, H4C5, GRAP, IFIT1, GSDME, UBA6, FASTKD1, TDRD3, PTGDS, MT4, XK, PRB4, DAO, DNAJC1, TRIM58, VNN1, NCAPD3, RORC, CELA3B, DSC2, ZNF253, SLC38A10, KCNH2, TSPAN13, CRYM, GET1, PPP1R13L, MATR3, PLEKHF2, CXCR6, PI3, FUBP3, STXBP1, AP5M1, TOP2A, UTS2, ACTR2, CCR10, DOCK4, ZNF185, CD300C, PAX7, BRINP2, HOXA1, PNRC1, ZG16, RECQL4, DPEP3, LGALS3BP, MYH3, SPP2, MAP9, RPS4Y1, ETV7, HIC1, PBX1, ECE1, ATP9A, ST8SIA1, PSAT1, ATP7A, FUT8, TDRKH, DUSP2, AGER, SERPINA3, NEDD4L, DTX4, IFI44, FOXL2, RAPGEF5, KLF3, PRF1, SLC6A13, LIG4, HOPX, COMMD8, PRPF39, GBP1, AMBRA1, SUCO, PKD2L1, ABCC3, PRR15L, H1-2, ALPL, ZNF350, SLAMF8, CLIC3, SOAT2, PRKX, MACF1, HSPA13, CKB, UTP20, TMCC1, CD93, LIPA, RRP15, CYP51A1, BMP2K, CNTNAP2, SNED1, PGC, SIRPG, RAMP3, CLEC3B, EIF3E, NXPH4, DPYD, TGM3, COX7A2, MPHOSPH8, SIGLEC1, KCNJ2, PKN1, P2RY14, EPHX2, KIR3DL3, STAP2, KRT4, CLU, CPA3, MAST2, YBX2, TXN, SMPD2, CDC25A, GPRASP1, INSR, ATP5PB, HBE1, SELENOT, PC, ZNF354A, ELANE, OSBPL8, VPS54, OLIG2, SLCO4C1, RANBP10, KIF26B, RAB3IL1, ACOX1, TPM2, RFK, MEIS1, TUBB6, S100A8, CLEC10A, EFNA3, PAIP1, NKX3-1, RGN, RNASE2, ADGRG3, CNPPD1, PLS1, ZNF205, RSPH6A, PDE6C, PMP2, AGO3, CDKN1A, B3GAT1, ACP3, C1orf105, RTN1, MYOZ1, RIOK3, NPAP1, GLTP, RAB11FIP5, PRKAR1B, HOXB1, ATP1B2, ZNF280D, GNA12, ATP2A1, ITIH3, PTGS2, SLC22A4, XAF1, MGLL, POLL, ANAPC13, DHX40, JAM3, NR2F6, SKA1, DDX17, CR2, BCAT1, CDHR2, CCR2, POPDC2, ABLIM3, TMEM158, AGL, H2BC9, GABRP, CTPS2, SLC13A2, SH3BP4, MMD, C2, GK, KIF23, CCL5, CYBRD1, SMC6, SRRD, BACH2, RPL27, STAP1, RSAD2, RTN3, GMPR, ENOSF1, NECTIN2, OR7E24, SH3BP5, TPST1, DNMT3L, MCM2, CRNKL1, TLR7, C1D, PTGDR2, BTNL3, AUTS2, ABCA2, NDUFS5, CDC50B, HHLA1, PSG2, PCDHB11, ROBO4, EPB41, RNASE4, MRPL35, FLT3, HPS1, UCK2, KAT6B, TGM2, GSTM5, TRIM14, WWOX, TBC1D5, CHRNA3, LAMTOR3, ZNF654, G0S2, LY96, H2BC21, ROPN1B, CD2AP, PDE9A, PEX5L, H1-10, GAB1, CPSF7, UQCR11, C1orf159, GJC2, LRRC17, OSGIN2, TRAPPC9, MS4A6A, MARK4, NUSAP1, RUNDC3A, OR7A10, TCL1A, STEAP1, SENP7, HSD17B11, LDHB, H2BC7, MTMR6, FCGBP, SCN5A, LIMS2, OLA1, IL1R2, IDO1, ALDH8A1, CRCP, PGAP6, PLEKHB1, SIGLEC7, NOSIP, FGF13, CD72, SLC13A4, OPLAH, SIGLEC5, RNASE6, GALR3, MS4A1, GPR52, XDH, C17orf75, SIM2, PGLYRP1, LAPTM4B, C3, NELL2, CA1, BRCC3, PNMA1, RNPEP, PMP22, PEX12, BTN3A2, LILRA5, MAGEA12, DENND4A, LY6E, FEV, FSCN3, ROGDI, ALPK3, MYOM2, PDGFD, BMP5, PRSS23, CBLL1, ULBP1, ARHGAP10, OGFOD3, APBB1, LYRM4, PTPRH, PID1, LTBP1, EIF5A, SLC27A5, PCDH17, FURIN, ADM2, NFIX, CCN3, HAT1, RPAP1, LILRB5, GLRX5, CLPB, MED13L, FGL2, TAAR5, EIF1AX, PLSCR1, TAF7, ABCA7, NECAB2, RHD, LILRA3, IL18RAP, PTP4A3, SPEF1, GPR18, PTH2R, KDM5D, RETSAT, ALOX12, KLF13, MILR1, CSGALNACT2, DOHH, CACNB4, CLSTN1, AHSP, TXNDC5, GABRE, MKRN1, BCL7A, MANSC1, CRISPLD2, SLC6A2, TTC38, PDZK1, CLASP2, ADD2, CLEC7A, FPGT, COPS4, LALBA, LANCL2, INPP5K, EVI2A, CHPT1, CDKN1C, OASL, ITGA8, HERC5, SPAG11B, ADGRE1, CDC34, POT1, NRG1, CACNA2D3, GUCY1B1, SLC16A6, TTLL3, ITGA6, LMX1B, LOXL1, C1QA, RPIA, BAG1, ZFYVE16, ZER1, SLC6A7, OAS2, SLC1A3, APOBEC3G, UBE2C, DSP, MCOLN1, RYR1, AZU1, TACSTD2, BMP6, CYP4F2, GRIK5, CXCL10, H2AC17, APLP1, KAT2B, LSR, CEACAM4, HAGH, GPX3, MICAL3, SUCLA2, MEX3D, AQP2, HOXD9, KLF1, RAX, OLFM4, COL9A3, MDFIC, FASLG, DMBT1, FBXO7, SEC14L4, NIPAL2, BMX, DUSP14, DYNLT3, MARCHF2, HIPK2, MKS1, WFS1, HAP1, PYROXD1, TOP6BL, HMGN3, FNBP1L, PLA2G10, RBX1, HLA-DOB, OSBPL10, GSDMB, ATXN1, RRBP1, ATG2B, CYP27B1, PDLIM7, MLC1, KLRG1, SLC34A1, CAPN5, PEX6, TSC22D1, RPS21, NDUFB1, TOE1, CILP, PLP2
